Gene lists read by software from the paper's tables and supplementary files (Rummagene). Names were converted to human gene symbols, whatever the organism studied; row order is not kept.

Genes (70): ABCC11, ABLIM3, ARK2C, ATP6V0E2, ATXN1, CNTN2, CNTN6, CPEB3, CRB1, CXCR4, DGKG, DLG2, EPHB3, FGF9, FOXP2, GABRA6, GABRB2, GAP43, GDF6, GDPD5, GLRB, GNAZ, GPM6A, GRID1, GRIK1, GRIK3, GRIN2B, GRIN2C, HCRT, HTR5A, IGF1, KCNA3, KCNB1, KCNC2, KCNC4, KCNJ5, KCNK9, KIRREL3, LRRN2, MDGA2, MID2, MYO16, NCKAP1L, NR2F1, NRG1, ONECUT1, OR51E2, OTP, PLCB1, PRDM8, PTPRO, RXFP2, SH3GL2, SLC1A3, SLC6A1, SLC7A4, SLC7A9, SLC8A1, SNRPN, SOX6, ST8SIA4, SYNE1, SYT5, TAC1, TF, TLR10, TPBGL, TRIM9, TUBB4A, WNT5B
Column: mmc2.xlsx-Table_S1A-Unnamed_159

Genes (66): ACSL6, ATP6V0E2, BRINP3, CAMK2N1, CLVS2, CXCR4, DCC, DOK6, EBF3, ERBB4, FGF13, GABRA1, GABRA4, GABRB1, GABRG1, GNAO1, GNG3, GPR68, GRIK1, GRIK2, GRIN3A, GRM7, HRH1, IGF1, KCNA4, KCNB1, KCNC1, KCNC4, KCND3, KCNJ6, KCNK3, KIRREL3, MDGA2, MGLL, MID2, NR2F2, NRG1, NRN1, NTNG2, OLFM4, OR51E2, PRDM8, PTPRR, RAPGEF4, RUFY3, SARM1, SLC1A4, SLC6A17, SLC6A7, SLC7A9, SLC8A1, SLC8A3, SLC9B2, SRCIN1, STX1B, SYT1, TAC1, TFAP2A, TGFB2, THRA, TMC2, TRH, TRPC7, VAMP2, WNT7A, ZNF703
Column: mmc2.xlsx-Table_S1A-Unnamed_160

Genes (70): CACNG3, CCL25, CELF3, DACT1, DCC, DPYSL5, FGF1, FLRT3, FMN2, FOXA1, FOXP2, GABRB1, GABRB2, GABRG2, GATA3, GNAO1, GNG3, GPR6, GRIA1, GRIK2, GRIK3, GRIK4, GRIN1, HEY1, HTR1E, IL1RAPL1, IRX5, KCNA6, KCNC1, KCNC2, KCNC4, KCND3, KCNF1, KCNH1, KCNH3, KCNJ9, KCNQ3, L1CAM, LRRC55, NCS1, NMUR2, NR2F1, NR4A3, NRG1, NTM, NTNG2, PTGER3, RAB3A, RAPGEF4, RGMB, RGS8, SCG2, SCN1A, SEMA3C, SHH, SLC18A3, SLC6A1, SLC6A11, SLC6A17, SLC8A3, SLITRK6, STXBP1, SYN1, SYT4, TBC1D30, TF, TRIM9, TRPC3, VWC2, WNT7B
Column: mmc2.xlsx-Table_S1A-Unnamed_161

Genes (69): ACKR3, BHLHE22, CACNG2, CADM2, CADM4, CSPG5, CUBN, CX3CL1, DCX, FGF9, FLRT1, GABRB2, GABRG1, GABRG3, GNAZ, GRIA1, GRIA2, GRIK3, GRIK4, GRIN1, GRIN2B, HPCA, HTR2A, IL13RA2, KCNB1, KCNC2, KCNC4, KCNH1, KCNH3, KCNJ16, KCNJ2, KIF5A, LINGO3, NCS1, NFASC, NMUR2, NR2E1, NR4A3, NRG1, PDE11A, PRLHR, PTGER3, RGS9BP, S100B, SCN2A, SH3GL2, SHOX2, SKOR2, SLC30A4, SLC6A17, SLC8A1, SLC8A3, SLC9A2, SLC9A6, SOX1, STMN4, STXBP1, SYBU, SYN2, SYNE1, TAC1, TFAP2B, THRA, TMEM163, TRH, TRIM67, TTC3, VCAM1, ZEB1
Column: mmc2.xlsx-Table_S1A-Unnamed_162

Genes (68): AGAP2, BHLHE22, CADM1, CADM4, CXCR4, DCX, FGF13, GABRG2, GABRR1, GDPD5, GFRA1, GNG3, GPR12, GPR150, GPR21, GRIA2, GRIA4, GRIK4, GRIN1, GRIN2B, GRIN2C, GRK4, HAPLN2, HTR4, KCNA2, KCNC1, KCND3, KCNJ2, KCNJ6, KCNK3, KIFC3, LHX1, LHX5, MXD1, NCKAP1L, NCS1, NEGR1, NMUR2, OLFM3, OLFM4, PDZD7, PEX5L, PTPRQ, RTP5, S100B, SCG2, SCN3A, SHANK1, SIX3, SLC18A3, SLC22A4, SLC30A4, SLC5A7, SLC7A9, SLC8A3, SLIT1, SOX5, SRCIN1, ST8SIA4, SYNE1, SYP, SYT1, TGFB2, TNFRSF9, TNR, TUBB4A, WNT7A, ZEB2
Column: mmc2.xlsx-Table_S1A-Unnamed_163

Genes (71): ABLIM3, ARK2C, ATXN1, CLVS2, CNTN2, CNTN6, CPEB2, CXCR4, DLG2, FGF13, FOXA1, GABRG2, GABRG3, GAD1, GDF6, GNAT3, GPR17, GPR22, GRIA4, GRIK1, GRIK4, GRIN1, GRIN2B, GRIN2C, GRM1, GUCY1A1, HPCA, HSPA6, HTR5A, IGF1, IL1RAPL1, KCNA2, KCNA3, KCNC2, KCNC4, KCNF1, KCNIP4, KCNJ3, KCNJ6, KCNK3, KCNMA1, KIAA0319, LMX1A, MAPK8IP2, NCKAP1L, NRG1, OR51E2, PCLO, PRICKLE2, PTPN5, RAPGEF4, RGS7BP, RUFY3, SELPLG, SEMA6D, SHH, SLC17A6, SLC18A3, SLC22A4, SLC26A1, SLITRK6, SOX6, SPOCK1, SYT1, SYT4, TAL1, TGFB2, TPBGL, TRPC7, UCN, ZEB2
Column: mmc2.xlsx-Table_S1A-Unnamed_164

Genes (69): ACKR3, ATAT1, BARHL1, CACNG4, CADM1, CNTN2, CSPG5, CUBN, CX3CL1, CXCR4, DPP6, FNDC5, FOXP2, GABRR1, GAD2, GPM6A, GPR21, GRIK1, GRIK2, GRIN1, GRIN2B, GRIN2C, GRIN3A, GRM5, GSG1L, GUCY1B1, HELT, HTR2A, IGF1, IL1RAPL1, KCNA3, KCNA4, KCNB1, KCNC4, KCNH1, KCNIP4, KCNJ2, KCNJ5, KCNMA1, KCNQ3, KIAA0319, L1CAM, LMX1B, LRFN5, LRRC24, NCS1, NRG1, NTNG1, NTNG2, ONECUT1, OR51E2, PAK5, PEG10, RAPGEF4, RIMS1, SCN2B, SIRT2, SLC1A2, SLC22A7, SLC9A6, SNAP91, SORCS3, ST8SIA2, STMN2, SYT4, TBX2, TGFB2, WNT7A, ZNF703
Column: mmc2.xlsx-Table_S1A-Unnamed_165

Genes (69): ACSL6, AGAP2, ATP6V0E2, BARHL2, CACNG4, CEMIP, CLVS2, CNTN2, CPLX2, CXCR4, DNER, DRD1, FGF1, FGF5, FLRT3, GAD1, GATA3, GDF6, GPM6A, GPR22, GRIK2, GRIN1, GRIN2B, GRIN2C, GRM7, HCRT, HEPACAM, IL10RA, IL1RAPL1, KCNA4, KCNA6, KCNC1, KCNC2, KCNH1, KCNJ6, KCNQ3, KCNS2, LRRC4B, LUM, MAPK8IP2, NPTXR, NR4A3, NRN1, NYAP1, ONECUT1, OR51E2, OTP, PLXDC1, PPARGC1A, PSD2, PTPRM, RGMB, RGS7BP, RIMBP2, RUFY3, SEMA3C, SHOX2, SLC22A4, SLC4A10, SNAP25, SNAP91, SRCIN1, STMN2, STXBP1, SYNE1, SYT5, TRIM67, WNT5B, WNT7B
Column: mmc2.xlsx-Table_S1A-Unnamed_166

Genes (65): ABLIM2, BHLHE22, CADM1, CNTN6, CPLX1, CREG2, DACT1, DKK1, DRD2, FGF5, FGF9, FNDC5, GAD2, GLRA3, GNG3, GPM6A, GPR26, GRIA1, GRIN1, GRIN2B, GRIN2C, GRK4, GRM1, GSG1L, HES5, HEY1, HSPA6, ID4, IGF1, IL13RA2, KCNA6, KCNB1, KCNC2, KCNC4, KCNIP4, KCNJ2, KCNJ6, KCNJ9, KIF5A, L1CAM, LHX1, MLC1, NDRG4, NR2E1, NRG1, NRG3, PTPN5, PTPRM, PTPRO, RAB3A, RESP18, RIMS1, SCG2, SGIP1, SH3GL2, SLC17A6, SLC6A1, SLITRK3, SOX6, SST, TBC1D30, TF, TRPC3, VWC2, WNT5B
Column: mmc2.xlsx-Table_S1A-Unnamed_167

Genes (68): ABLIM3, BARHL2, BBS5, CACNG4, CLSTN2, CPEB3, DRD5, FGF13, FGF9, GLRA1, GPM6A, GPR45, GPR68, GRIA1, GRIA2, GRIN2B, GRIN2C, GRM3, GRM5, HCRT, HRH1, HTR2A, KCNB1, KCNC1, KCNC4, KCND3, KCNJ16, KCNJ3, KCNMA1, KIFC3, KIRREL3, LBX1, LMX1A, LRTM2, MGLL, MSTN, NCS1, NEGR1, NEUROG2, NMNAT2, NR2E1, OLFM4, PCLO, PLXDC1, PTPRO, PTPRR, S100B, SCG2, SCN3B, SCRT2, SHANK1, SLC4A10, SLC8A1, SNAP25, SYNE1, TAL1, TBC1D30, TFAP2A, TH, TMEM163, TNFRSF9, TNR, TRH, TRIM9, TRPC7, UCN, ZEB1, ZNF703
Column: mmc2.xlsx-Table_S1A-Unnamed_168

Genes (66): ALDH5A1, CADM4, CNTN2, CNTNAP4, DKK1, DOCK10, DRP2, FAT4, FFAR4, FGF14, FLRT3, FOXA1, GABRA1, GAP43, GLRA2, GLRA3, GPR21, GRIA2, GRIA4, GRIN2C, GRM1, GRM5, HCRTR1, HES5, INSM1, KCNC1, KCNC2, KCND3, KCNH3, KCNJ5, KCNK3, KCNQ3, KIFC3, L1CAM, LMX1B, LRRN2, LRTM2, MAPK8IP2, MYO16, NDRG4, NMUR2, NR2F2, NR4A3, NTM, PTPRR, RAPGEF4, SCGB1A1, SCN3B, SEMA3C, SEMA6D, SHH, SLC1A3, SLC5A7, SLIT1, SNAP25, SNCA, SRCIN1, SST, ST8SIA2, ST8SIA4, SYNE1, TF, THRA, TNR, TTBK1, UCN
Column: mmc2.xlsx-Table_S1A-Unnamed_169

Genes (64): BCAN, BHLHE22, CADM1, CHL1, CPEB3, DLL3, DRD1, DSCAM, FGF13, FLRT1, FLRT3, GABRA3, GALNTL6, GLRB, GPR83, GRIK1, GRIN1, GRM1, GRM3, GRM5, GRM7, HCRTR2, HEPACAM, HRH1, IL13RA2, KCNC2, KCNC4, KCNH1, KCNJ6, KCNMA1, KIF5A, LHX1, LRFN5, LUM, NAPB, NDRG4, NR2E1, NR4A3, NRG1, NRG3, NTM, NTNG1, PAK6, PCDH17, PCLO, PLCD4, RAPGEF4, RUFY3, SHH, SKOR2, SLC17A6, SLC4A10, SLC7A9, SMPD3, SNCG, SPOCK1, SRCIN1, STMN2, SYNE1, TFAP2A, TG, TMEM63C, VCAM1, WNT5B
Column: mmc2.xlsx-Table_S1A-Unnamed_170

Genes (64): ANKS1B, ATP6V0E2, CADM1, CAMK1G, CUBN, CX3CL1, CXCR4, DRD2, EPHA6, FGF1, FLRT1, GABRA4, GABRB2, GDF6, GRIA1, GRIA4, GRIK2, GRIN1, GRIN2B, GRM5, GRM7, IL1RAPL1, KCNC4, KCND3, KCNJ2, KCNJ9, KCNQ3, LGI3, LIN7B, LMO2, LRRC55, NEGR1, NR2F1, PLCB1, PPARGC1A, PTPRQ, RAPGEF4, RASGRF1, RESP18, RGMB, RNF180, SARM1, SCGN, SCN3B, SCRT2, SHH, SHOX2, SIX3, SKOR2, SLC17A6, SLC39A12, SLITRK6, SMARCD3, SRCIN1, STMN2, TF, TGFB2, TLR10, TNFRSF9, UCN, UNC80, VAMP2, VCAM1, WNT7A
Column: mmc2.xlsx-Table_S1A-Unnamed_171

Genes (63): ABCA6, ABLIM3, ACKR3, ACSL5, BARHL2, BRINP3, CEMIP, CPEB3, CPLX2, CUBN, DKK1, DLG2, DMRTA2, FGF5, FLRT3, FRRS1L, GABRA1, GABRA6, GAP43, GPR68, GRIA1, GRIA2, GRID1, GRIK3, GRIN1, GRIN2B, GRIN2C, GRM5, IFIT5, IGF1, KCND3, KCNF1, KCNIP4, KCNJ16, KCNJ6, KCNS2, L1CAM, MGLL, NCS1, NR2F2, PEX5L, PLCB1, PTPRQ, RARB, REEP1, RGS7, SCG2, SHOX2, SLC16A14, SLC6A17, SLC9A6, SLITRK3, SRRM4, STXBP1, SYT4, TF, TH, TNR, TRHR, TRPC3, UTS2, VCAM1, VGF
Column: mmc2.xlsx-Table_S1A-Unnamed_172

Genes (64): ABCA5, ABLIM3, AGAP2, ATL1, BARHL1, BBS5, CACNG4, CADM4, CPLX1, CYP26B1, DLG2, DPYSL5, DSCAM, FGF9, FLRT1, FLRT3, FOXA1, GABRA3, GABRB1, GDPD5, GLRA1, GLRA3, GPM6A, GRIA2, GRIA4, GRIK1, GRIN2B, GRIN2C, GRIN3A, GUCY1B1, HCRT, HTR2A, KCNF1, KCNH1, KCNH3, KCNK3, KCNMA1, LHX5, LRRTM3, MGLL, NCS1, NDFIP1, NMUR2, NPAS3, NR4A3, PAK5, RESP18, RIMS1, RUFY3, SCN3B, SFXN3, SHH, SLC17A6, SLC1A2, SLIT1, SLITRK3, SPOCK1, SRCIN1, ST8SIA2, TCIM, TF, TG, UTS2, UTS2B
Column: mmc2.xlsx-Table_S1A-Unnamed_173

Genes (59): ACSL6, ARK2C, BARHL2, BBS5, BCAN, CRB1, CXCR4, DCLK2, DDN, DNAH7, EEF1A2, FLRT1, GABRA1, GABRA4, GABRB2, GLRA2, GPR135, GRIA4, GRIK1, GRIK2, GRIK4, GRIN2C, GRIN3A, HCRTR1, HSF4, KCNA2, KCNH1, KCNJ2, KCNMA1, KCNQ3, L1CAM, LHX9, LRRC4B, LRRN2, LRRTM1, LRTM2, NDFIP1, NFASC, NYAP1, PTPN5, RASGRF1, RESP18, RIMS1, SARM1, SEMA3C, SIX3, SLC10A5, SLC1A3, SLC30A4, SLC4A10, SLC8A1, SNAP25, SYT11, TFAP2A, TLR10, TNC, TRPC7, TTC3, WNT7A
Column: mmc2.xlsx-Table_S1A-Unnamed_174

Genes (55): ABLIM2, ARK2C, CADM1, CLSTN2, DNAH7, ELAVL4, FFAR4, FGF13, FLRT3, GABRA2, GABRA6, GABRG2, GATA3, GLRA1, GLRA3, GLRB, GNAO1, GPR68, GRID1, GRIK2, GRIK3, GRIN1, HBQ1, HCRTR2, HSPA6, IL1RAPL1, KCNA2, KCNB1, KCNJ2, KCNJ3, KCNQ3, KIF26B, KIF5A, L1CAM, LAMA4, LUM, NDRG4, NEGR1, NRG3, NYAP1, OR51E2, PRDM8, RAB3A, RUFY3, SH3GL2, SLC1A4, SLC7A9, SLIT1, SNAP25, SYBU, TGFB2, TMC2, TNC, WNT7B, ZFPM2
Column: mmc2.xlsx-Table_S1A-Unnamed_175

Genes (55): ARK2C, B3GAT2, CEMIP, CPEB3, CXCR4, CYP26B1, FLRT1, GABRA3, GABRB1, GABRR1, GLRA1, GLRA2, GRIA1, GRIK1, GRIK3, GRIK4, GRIN2B, HBEGF, HSPA6, IGF1, IL1RAPL1, KCNA3, KCNB1, KCNC2, KCNJ3, KCNJ5, KCNS2, LIN7B, LRRC55, MAPK8IP2, NEUROG2, NFASC, OTP, PEX5L, PLXDC1, PTPN5, RAB3A, ROBO2, RPH3A, RXFP2, SCRT2, SHANK1, SLC39A12, SLC8A1, SLITRK6, SNCA, TAL1, TGFB2, THRA, TMEM63C, TPO, TRIM9, TRPC3, VAMP2, WNT9B
Column: mmc2.xlsx-Table_S1A-Unnamed_176

Genes (55): BBS5, CNTN2, CNTNAP4, DKK1, DTX1, EPHA6, FAT4, GABRA4, GABRB2, GFRA1, GLRB, GPR150, GRIA2, GRIK2, GRIN1, HEY1, HRH1, HTR2A, IGF1, IGFALS, IL1RAPL1, INSM1, KCNA4, KCNC1, KCNC4, KCNJ5, KCNJ6, L1CAM, LHX1, LMX1A, NR2E1, NRG1, NRG3, PCDH15, PLCB1, PTPN5, RUFY3, SEZ6L, SHANK1, SHH, SIRT2, SIX2, SLC17A6, SLC1A1, SLC39A12, SLC5A7, SLC9A6, SNCG, SRCIN1, SRPX2, TGFB2, TNR, TRIM9, UNC13C, WNT7A
Column: mmc2.xlsx-Table_S1A-Unnamed_177

Genes (53): ACSL5, AGAP2, CEMIP, CNTN6, CNTNAP4, DRD1, EPB41L1, FAT4, FUT7, GABRA6, GABRG2, GRIA4, GRIK3, GRIK4, GRIN2B, GRM1, HEY1, HTR1E, IL13RA2, IL1RAPL1, KCNA6, KCNC2, KCNJ6, KCNJ9, KCNQ3, LMX1B, MYO16, NCKAP1L, NPTXR, NR2E1, NRG1, NTNG1, PAK6, PLCB1, REEP1, S1PR1, SLC16A14, SLC1A2, SLC26A1, SLC4A10, SLC6A1, SLC6A17, SLIT1, SOX5, TAC1, TNR, TRH, TRIM67, TRPC7, VAMP2, WNT7A, WNT7B, ZEB1
Column: mmc2.xlsx-Table_S1A-Unnamed_178

Genes (54): ABLIM2, ANKS1B, ATL1, BARHL2, CHL1, CXCR4, DKK1, DMTN, DRD1, DRD2, GABRB1, GABRR1, GNAO1, GRID1, GRIK1, GRIN1, GRIN2C, GRM3, HAVCR2, HCRT, HES5, HRH1, HTR2A, KCNB1, KCND3, KCNJ16, KCNJ9, KIF5A, KIRREL3, NR2E1, NRG1, PLCB1, RESP18, RGMB, RIMS1, SCN3B, SEMA3C, SFXN3, SHOX2, SLC1A3, SLC22A7, SLC6A11, SPOCK1, SRCIN1, STXBP1, TAC1, TCIM, TLR10, TMEM63C, TNFRSF9, TNR, TRPC3, WNT7B, WNT9B
Column: mmc2.xlsx-Table_S1A-Unnamed_179

Genes (54): ABCC11, ABLIM2, ANKS1B, CEMIP, CNTN2, CPLX2, DPYSL5, DRD2, EPHA5, EPHA6, FFAR4, GABRB2, GNG3, GPR45, GPR68, GRIK1, GRIK4, GRIN1, GRIN2B, GRM1, GRM5, HCRT, HOPX, HTR4, ID4, KCNC1, KCNH1, KCNJ16, KCNK3, LBX1, LRRTM3, MAPK8IP2, MGLL, NEUROG2, NMUR2, NRG1, NTN4, NTNG2, OTP, PACRG, RARB, SCG2, SH3GL2, SLC1A4, SLC4A10, SLC5A7, SLC8A1, SLITRK3, ST8SIA4, SYN1, SYT11, TNR, TRH, ZBTB16
Column: mmc2.xlsx-Table_S1A-Unnamed_180

Genes (49): ABLIM3, ATP6V0E2, CPEB3, CPLX1, DSCAM, FOXA1, FRY, GABRG1, GAP43, GLRA1, GPR21, GPR83, GRIK2, GRIN1, GRM1, GRM3, GRM7, HCRTR1, HEY1, HTR5A, IGF1, ITGB8, KCNA2, KCNC2, KCNK3, KCNMA1, LHX9, LRRC24, LRRTM1, MAPK8IP2, NEGR1, NEUROG2, NRG1, PAK5, RARB, RFTN2, SARM1, SEZ6, SIX2, SLC26A1, SLC39A12, SLC6A1, SLC8A3, SLIT1, STXBP1, SYN2, TFAP2A, TRPC7, VWC2
Column: mmc2.xlsx-Table_S1A-Unnamed_181

Genes (48): BARHL2, BHLHE22, CADM2, CHL1, DLL3, DNAH7, DSCAM, EPHA8, GABRG2, GATA3, GDF6, GLRA2, GRIK3, GRIN2B, GRM3, GRM5, HCRTR2, HIC1, KCNB1, KCNC4, KCNMA1, KCNQ3, L1CAM, NDRG4, NR2E1, NR2F1, NRG1, PLXNC1, PRDM8, RASGRF1, RGMB, RTN4RL1, RUFY3, SARM1, SHH, SIRT2, SIX2, SLC22A7, SLC4A10, SLC6A11, SLC6A17, STX12, SYP, SYT11, TMC2, UCN, WNT5B, ZEB1
Column: mmc2.xlsx-Table_S1A-Unnamed_182

Genes (50): BRINP3, CDH20, CXCR4, EPHB1, FFAR4, GABRG3, GATA3, GLRA1, GLRA3, GLRB, GPR21, GRIK4, GRIN2C, GRM5, GRM7, HES5, HIC1, HPCA, HRH1, KCNA2, KCNC2, KCND3, KCNQ3, KCNS2, KIF26B, LAMA4, LMO3, LRRC55, MGLL, MYO16, NKAIN2, NMUR2, NR2F2, NR4A3, NTNG1, OR51E2, RAPGEF4, RASGRF1, RGMB, SCG2, SLC18A3, SLC7A9, SLC8A3, SMARCD3, SOX1, SYT1, TNR, TRH, TRPC3, VHLL
Column: mmc2.xlsx-Table_S1A-Unnamed_183

Genes (52): CADM1, CEMIP, CHL1, CXCR4, DMRTA2, ELAVL4, EPHA6, EPHB3, FFAR4, GABRR1, GDF6, GGTA1, GLRA2, GPR22, GRIN1, GRM1, GRM7, HBEGF, HCRT, HTR2A, IL10RA, KCNC4, KCNF1, KCNQ3, KCNS2, KIF26B, L1CAM, LGI3, LHX1, LRRC4B, LRTM2, MESP1, MGLL, NAPB, NDRG4, NFASC, NR2F1, OLFM3, PTPN5, SHOX2, SLC17A6, SLC30A4, SYT4, TECTB, TH, TRH, TRHR, TRIM67, TRPC3, UCN, VAMP2, ZBTB16
Column: mmc2.xlsx-Table_S1A-Unnamed_184

Genes (52): ACKR3, CPEB4, CPLX1, CUBN, DTX1, EPHA6, EPS8, FLRT3, FOXA1, GAP43, GDF6, GFRA1, GLRB, GNAO1, GPR83, GRIA1, GRIN2B, GRM3, GSTM3, HBEGF, IGF1, IL13RA2, INSM1, KCNA2, KCNB1, KCNH1, KIF5A, LAMA4, LHX1, LMX1A, LRTM2, MGLL, NCKAP1L, NCS1, NR2F2, OTP, PLCXD2, PPARGC1A, PROK1, ROBO2, SCG2, SCGB1A1, SCRT2, SLC17A6, SLC18A3, SLIT1, SLITRK3, SMOC1, STMN2, SYN1, SYT5, TRPC7
Column: mmc2.xlsx-Table_S1A-Unnamed_185

Genes (52): ABLIM3, AGBL4, ATP10B, BRINP3, CDH22, CNTN2, CNTN6, CNTNAP4, CSPG5, DTX1, EMX2, FOXA1, GAP43, GLRA3, GPR135, GRIK2, GRIN1, GRIN2C, GRM5, HSPA6, KCNA3, KCNC2, KCNH3, KCNIP4, KCNJ2, KCNMA1, LMX1B, LRRTM3, LRTM2, MSTN, NR4A3, NRG1, NTNG2, ONECUT1, PCDH15, PDZD7, PRICKLE2, RIMS1, S1PR1, SLC4A10, SPOCK1, ST8SIA2, ST8SIA4, STXBP1, SYN2, TAC1, TGFB2, TNFRSF9, TRPC7, TTC3, UCN, VAMP2
Column: mmc2.xlsx-Table_S1A-Unnamed_186

Genes (48): ALDH5A1, ATAT1, ATL1, CNTN2, CXCR4, DNER, EN1, FLRT3, FOXA1, GDPD5, GLRA3, GNAT3, GNG3, GPM6A, GRIN1, GRIN2B, GRM7, HTR2A, KCNA4, KCNJ3, KIFC3, KIRREL3, LRRC24, LRRC4B, LRRTM1, LUM, NDFIP1, NDRG4, NEGR1, NKAIN2, NMUR2, ONECUT1, PTPN5, RIMS1, RXFP2, S1PR1, SARM1, SLC1A3, SNAP25, SYP, SYT11, TH, THRA, TMEM63C, TRPC7, UCN, UTS2, VCAM1
Column: mmc2.xlsx-Table_S1A-Unnamed_187

Genes (48): ACSL6, ATL1, CNTN2, CXCR4, EN2, FLRT1, FLRT3, GATA3, GDPD5, GLRA1, GRIN2B, GRIN2C, HRH1, HTR2A, IL1RAPL1, ITGB8, KCNA6, KCNJ2, KCNJ5, L1CAM, LRRTM1, MAPK8IP2, NCS1, NR2E1, NR4A3, NRG3, NTN4, NTNG2, PACRG, PLCB1, RTN4RL1, RUFY3, SLC26A1, SLC39A12, SNAP25, SNCB, SORCS3, SYT1, SYT11, TF, TGFB2, TMEM63C, TRPC3, TTC3, VGF, VWC2, WLS, WNT7A
Column: mmc2.xlsx-Table_S1A-Unnamed_188

Genes (46): ABLIM2, CADM2, CEP19, CNTNAP4, CXCR4, FLRT1, FLRT3, FRY, GDF6, GLRA2, GPR21, GPR6, GRIN2C, HTR2A, IL1RAPL1, KCNB1, KCNIP1, KCNJ6, L1CAM, LAMA4, LRRC55, MLC1, NCS1, NEUROG2, NFASC, NMUR2, NR4A3, NTN4, RPE65, SLC16A14, SLC22A7, SLC39A12, SNCA, STXBP1, SV2C, SYNE1, SYT1, SYT4, TFAP2B, TH, THRA, TLR10, TMEM163, TNR, WNT7A, WNT7B
Column: mmc2.xlsx-Table_S1A-Unnamed_189

Genes (48): BBS5, BHLHE22, CACNG4, EPHA10, FLRT1, FRY, GFRA1, GLRA1, GLRB, GPR150, GPR68, HSPA6, HTR5A, IGF1, KCNC1, KCNH1, KCNH3, KCNJ9, KCNK9, KIFC3, L1CAM, LHX1, LRTM2, MAPK8IP2, MESP1, NDRG4, NEUROG2, NR2F1, NR4A3, NRG1, PAK6, PCLO, PLXNC1, PPARGC1A, PRLHR, RAPGEF4, SEZ6L, SFXN3, SIX2, SLC16A14, SLC39A12, SNCG, SYT4, SYT5, TH, TRIM67, WNT7A, WNT7B
Column: mmc2.xlsx-Table_S1A-Unnamed_190

Genes (46): ANKS1B, BARHL2, CDH19, CNTN6, CXCR4, EPHA3, FOXA1, GABRA2, GNG3, GPR12, GRM1, GUCY1A1, HCRT, HES5, HTR1E, IGF1, KCNA2, KCNC2, KCNJ16, LMX1A, LRRC4B, MYO16, NR2F2, NRG1, PCDHB14, PLXNC1, RIMS1, SCRG1, SEZ6L, SFXN3, SLC17A6, SLC4A10, SLC7A9, SLIT1, SOX5, SST, STMN2, STX1B, STXBP1, SYT1, TAL1, VAMP2, VHLL, WNT7A, WNT7B, WNT9B
Column: mmc2.xlsx-Table_S1A-Unnamed_191

Genes (44): ACKR3, ARK2C, BARHL2, CADM1, CHL1, CNTN2, CXCR4, DPYSL5, ELAVL4, EPHA5, GABRA6, GFRA1, GPR17, GPR179, GPR68, GRM3, GUCY1B1, HES5, HTR2A, IFIT5, IL1RAPL1, KCNC4, KCNK3, KIRREL3, LHX1, LMO1, MAPK8IP2, MGLL, MLC1, NDRG4, NRG1, PLCB1, PLXDC1, POU6F2, PRICKLE2, RAPGEF4, SLC4A10, SNAP25, SPOCK1, SRCIN1, ST8SIA2, SYT4, VHLL, WNT7B
Column: mmc2.xlsx-Table_S1A-Unnamed_192

Genes (44): ABCA6, ACSL6, CHL1, CNTN6, DPYSL5, EPHA6, FABP7, GLRA1, GPM6A, GPR21, GPR68, GRIN1, GRM5, HAPLN2, HOPX, HPCA, HTR4, ID4, KCND3, KCNMA1, L1CAM, LHX9, LRRTM3, LSAMP, LUM, NDRG4, NEGR1, NPTXR, NR4A3, NTNG2, PCDHB11, PRDM12, RIMS1, ROBO2, SCG2, SEZ6, SLC5A7, SNCB, SYN1, TAL1, TCIM, TGFB2, VWC2, WNT9B
Column: mmc2.xlsx-Table_S1A-Unnamed_193

Genes (40): ABCA5, CADM1, CBLN2, CNTN2, CUBN, EMX2, EPHA8, GABRB1, GAP43, GLRA2, GLRA3, GPR22, GPR6, GRIN2B, GRM7, GSTM3, HPCA, HTR5A, IGF1, KCNF1, KCNQ3, LHX9, LRRTM1, NR2E1, OR51E2, PCDH15, PCDHB10, PPARGC1A, PRDM13, PRDM8, S100B, SARM1, SNAP25, SNCA, STXBP1, SYT1, TCIM, TLX1, UCN, VWC2
Column: mmc2.xlsx-Table_S1A-Unnamed_194

Genes (40): ABLIM2, BARHL2, BHLHE22, CADM1, CXCR4, ELAVL4, EN1, EPHB1, GABRG2, GATA3, GLRB, GPM6A, GPR45, GREM2, GRIN2C, HPCA, HRH1, IGF1, KCNA2, KCNH1, KCNMA1, KCNS2, KIRREL3, LRRC4B, LRRTM1, OR51E2, PCDHB11, PCDHB9, PRDM8, PRLHR, SLC10A5, SNCG, SPOCK1, SYNE1, SYT4, TF, TLR10, TUBB4A, UCN, ZEB1
Column: mmc2.xlsx-Table_S1A-Unnamed_195

Genes (37): ACKR3, ATP6V0E2, CAMK2N1, CLSTN2, CLVS2, CXCR4, EN2, EPHB3, FLRT3, GAD1, GPR12, GPR68, GSG1L, HCRTR1, HES5, HTR5A, IL10RA, KCNA3, NEGR1, NEUROG2, NR2F1, PAK5, PCDH15, PCDHB6, PCLO, PDE7B, ROBO2, SARM1, SLC17A6, SRPX2, SYNE1, SYT1, SYT5, TBC1D30, TFAP2A, TH, VAMP2
Column: mmc2.xlsx-Table_S1A-Unnamed_196

Genes (37): ACKR3, EMX2, ERBB4, FLRT1, GAD2, GATA3, GPR17, GRIA1, HCRTR2, IL10RA, IL13RA2, KCNB1, KCNJ2, KCNQ3, L1CAM, MAPK8IP2, MESP1, MYO16, NCS1, NDRG4, NR4A3, PCDH15, PLCB1, RAPGEF4, RPE65, SCN1A, SCN3B, SYNE1, SYT4, TAC1, TH, THRA, TRIM9, TRPC7, UCN, UTS2, WNT7A
Column: mmc2.xlsx-Table_S1A-Unnamed_197

Genes (39): ARK2C, BRINP3, CHL1, CNTNAP4, EN1, EPHA10, FLRT1, GABRA1, GAP43, GLRA3, GNAO1, GPR21, GPR68, GRIA1, GRIA2, HEY1, HSPA6, HTR2A, IRX5, KCNC1, KCNJ3, KCNQ3, KIF5A, L1CAM, MSTN, NFASC, PLCB1, RGMB, SCN2A, SCRT2, SLC4A10, SRCIN1, STMN2, SYT1, TAL1, THRA, TNFRSF9, TRPC3, WNT7B
Column: mmc2.xlsx-Table_S1A-Unnamed_198

Genes (38): ACSL6, BRINP3, C1QL4, CNTN2, CYP26B1, EN2, EPHA3, GABRA2, GABRB1, GFRA1, GNAO1, GPR22, GPR68, GRIA2, GRIA4, GRIN1, ID4, KCNC2, KCNJ5, KIF5A, LINGO3, LSAMP, NDRG4, NMUR2, NR2E1, SCN3A, SH2D1A, SLC5A7, SLC6A17, SPOCK1, SRPX2, ST8SIA4, TAC1, TGFB2, TMEM63C, TNFRSF9, TRHR, VGF
Column: mmc2.xlsx-Table_S1A-Unnamed_199

Genes (34): ADAM29, ANKS1B, CNTN2, CNTN6, CSMD1, EPHA5, FGF13, GABRA3, GPM6A, GPR26, GRIA4, GRIK1, GRIN2B, HCRTR1, HTR2A, IGF1, KCNB1, KCND3, KCNH1, KCNJ6, LRRTM3, PCDHB11, PDZD7, PLCXD2, PTPN5, RPE65, SARM1, SH2D1A, SLC39A12, SOX1, SRCIN1, ST8SIA4, TRPC7, UTS2
Column: mmc2.xlsx-Table_S1A-Unnamed_200

Genes (37): ACSL6, ACTL6B, BARHL1, CADM4, CEND1, CPLX2, CXCR4, EPHA10, GABRA4, GABRB2, GPM6A, GRID1, GRIK2, GRIN1, GRIN2C, HCRTR2, HES7, HTR5A, IFIT5, IL1RAPL1, KCNC2, KCNH1, KCNJ9, KIRREL3, L1CAM, LRRTM1, LRRTM3, PCDHA6, PCDHB6, SEZ6, SFXN3, SYNE1, TBC1D30, TRPC7, UCN, VSX2, WNT7A
Column: mmc2.xlsx-Table_S1A-Unnamed_201

Genes (35): ACKR3, BBS5, CPLX1, EPHA3, EPHA6, EPHA8, GABRA6, GDPD5, GPR135, GRIA1, GRIK3, GRM5, HES5, HRH1, IGF1, KCNJ16, KCNMA1, L1CAM, LRRTM1, MID2, NPTXR, NR4A3, NRG1, NTNG2, PCDHA4, PCDHA5, PCLO, PLCB1, SLC4A10, SVOP, SYNE1, TMC2, TNR, TPBGL, WNT7B
Column: mmc2.xlsx-Table_S1A-Unnamed_202

Genes (35): ABCC11, ATAT1, CADM1, CMTM2, CXCR4, DNAH7, DNER, EPHA5, EPHB1, GABRB1, GAP43, GDPD5, GLRA3, GRIA1, GRIA2, GRIK1, GRIK4, HCRT, ID4, KCNA2, KCNK3, KCNMA1, LHX1, NDRG4, NR2E1, NR4A3, PCDHA4, RAPGEF4, RGMB, SLC9A6, SRCIN1, STXBP1, SYT1, TF, TRIM9
Column: mmc2.xlsx-Table_S1A-Unnamed_203

Genes (34): ARK2C, ATP6V0E2, BHLHE22, DDN, ELFN1, EPHB3, GABRB2, GRIA2, GRIA4, GRIK1, GRIK2, GRIN1, KCNB1, KCNMA1, KCNQ3, L1CAM, LHX1, LMX1A, MAPK8IP2, NR4A3, NRN1, OR51E2, PSD2, RAPGEF4, RXFP2, SEZ6, SPOCK1, STMN4, SYT4, TFAP2A, TLR10, TNR, TRH, ZBTB16
Column: mmc2.xlsx-Table_S1A-Unnamed_204

Genes (32): ADAM29, CNTNAP4, EPHA8, ERBB4, GABRG1, GPR68, GRIA4, GRIK2, GRIK3, GRIN2B, HRH1, IGF1, KCNA2, KCNC2, KCNQ3, L1CAM, LHX5, LMX1A, LRRC4B, MAPK8IP2, NFASC, NRG1, RTN1, SARM1, SGIP1, SLC6A17, SRCIN1, ST8SIA2, SYT1, TFAP2B, TGFB2, TRPC3
Column: mmc2.xlsx-Table_S1A-Unnamed_205

Genes (32): BRINP3, CBX8, CPEB3, DACT1, EPHB1, FLRT3, GABRG2, GATA3, GDF6, GFRA1, GLRA3, GRID1, GRIK3, GRIN1, GRIN2C, IL1RAPL1, IRX5, KCNA6, KCNC4, KCNS2, LHX1, LUM, NDRG4, NMUR2, NR2F1, NRG1, PCDHA6, POU6F2, SRCIN1, ST8SIA2, SYT4, TAL1
Column: mmc2.xlsx-Table_S1A-Unnamed_206

Genes (31): BBS5, BRINP3, CA10, CNTN2, DPYSL5, EPHB3, FLRT1, FOXA1, GABRG3, GNAO1, GRIK1, GRIK4, GRIN2B, GRM1, HEY1, KCNB1, KCNH1, LIN7B, LINGO3, LRRC4B, LUM, MGLL, NCS1, NFASC, PCDHA5, RGMB, S100B, SHH, SLC17A6, SLC30A4, SLC39A12
Column: mmc2.xlsx-Table_S1A-Unnamed_207

Genes (31): ANKS1B, BCAN, CNTN2, CUBN, DNAH7, ERBB4, GDPD5, GFRA1, GRIK2, GRIN1, GRIN2C, GRM3, GRM7, HTR1E, ILDR2, KCNA2, KCNC1, KCNJ2, LMX1A, NR2E1, ONECUT1, PCDHA4, PDZD7, PPARGC1A, SEMA6D, TBX2, TRPC3, TRPC7, UCN, ZBTB16, ZFPM2
Column: mmc2.xlsx-Table_S1A-Unnamed_208

Genes (30): ACSL6, ARK2C, CADM2, CBLN2, CEMIP, CEND1, CNTN6, GABRR1, GLRA3, GPM6A, GRIK1, GRIK3, GRIN2B, GRM5, HPCA, HRH1, HTR2A, IRX5, KCNA3, KCNC2, KCNMA1, KIRREL3, LRFN5, LRRTM3, MGLL, NDFIP1, PRDM8, SCGN, TF, TNR
Column: mmc2.xlsx-Table_S1A-Unnamed_209

Genes (29): ACSL6, FGF1, GAD1, GDPD5, GRIK2, GRIK4, GRIN2C, GRM7, HSF4, HTR4, KCNA4, KCNC1, KCNC4, KIRREL3, LINGO3, LRRTM1, LRTM2, MAPK8IP2, NTNG2, PEX5L, SLC4A10, TF, TFAP2B, TGFB2, TMEM163, TMEM63C, TPBGL, UCN, VWC2
Column: mmc2.xlsx-Table_S1A-Unnamed_210

Genes (27): ATAT1, CUBN, DNAH7, FGF5, GAD2, GDPD5, GRIK3, GRIN1, GRM1, HTR2A, HTR5A, IL1RAPL1, KCNA2, KCNA6, KCNC2, KCNH1, NCS1, NEGR1, NRG1, NTNG2, PDZD7, PTPN5, SCGB1A1, SLC17A6, SLC1A2, TBC1D30, ZEB1
Column: mmc2.xlsx-Table_S1A-Unnamed_211

Genes (23): CEND1, CPLX2, CXCR4, FGF9, GRIK4, GRIN2B, GRM3, HEY1, HRH1, IL1RAPL1, KCNB1, KCNH3, L1CAM, NRN1, OR51E2, RGMB, RTN4RL1, SLC1A3, SLC39A12, STXBP1, SYNE1, TFAP2A, UCN
Column: mmc2.xlsx-Table_S1A-Unnamed_212

Genes (26): BHLHE22, CPLX1, FLRT3, GLRA3, GRIN1, GRIN2C, GRM5, IGF1, KCNC1, KCNJ2, KCNK3, KCNMA1, LRRN2, NDFIP1, NR2E1, NR2F1, OR51E2, OTP, PTPN5, RAPGEF4, RTN1, SLC16A14, SLC1A4, TPBGL, TRPC3, VAMP2
Column: mmc2.xlsx-Table_S1A-Unnamed_213

Genes (25): ATAT1, BARHL1, DACT1, FGF13, FLRT1, GATA3, GRIN2B, GRM7, IL10RA, KCNC2, KCNMA1, KCNQ3, L1CAM, LRRC4B, MGLL, NR2F2, RPH3A, SFXN3, STMN2, SYN1, SYT1, TGFB2, TH, THRA, TNR
Column: mmc2.xlsx-Table_S1A-Unnamed_214

Genes (26): ABCA5, ALDH5A1, CLSTN2, GRIN2C, IL13RA2, KCNC4, KCNQ3, LRTM2, MAPK8IP2, NCS1, NR2E1, NR4A3, NRN1, PTPN5, RGS9BP, RUFY3, S100B, SLC4A10, SLC7A9, SLITRK6, SRCIN1, SYN2, SYT4, TF, TNC, VGF
Column: mmc2.xlsx-Table_S1A-Unnamed_215

Genes (25): ARK2C, COMMD3, DCLK2, FOXA1, FOXP2, GRIN1, GRM1, HEY1, HTR2A, IL1RAPL1, KCND3, KIF5A, LRRC4B, NDRG4, NRG1, RTN1, SEMA6D, SLC10A5, SLC6A1, SLC9A6, SST, SYP, TNFRSF9, TNR, WNT7A
Column: mmc2.xlsx-Table_S1A-Unnamed_216

Genes (28): AGAP2, ATXN1, FABP7, GNAO1, GRIN2B, GRM3, GRM5, HCRT, HTR5A, KCNF1, KCNH1, LHX1, NCS1, NMUR2, NR2E1, PAK6, PCDH17, PLXDC1, RGMB, SLC17A6, SLC6A11, SYT1, TGFB2, TH, THRA, TSPAN7, TTC3, WNT7B
Column: mmc2.xlsx-Table_S1A-Unnamed_217

Genes (27): CELF3, CNTN2, DACT1, DNAH10, FFAR4, GPR68, GRIN2C, GRM5, GSG1L, HCRTR1, ITGB8, KCNA2, KCNH1, KCNH3, KCNJ2, LNPK, LRFN5, NR4A3, ONECUT1, RIMBP2, RTN4RL1, SEMA3C, SLC8A1, SYT4, TF, TRPC3, WNT7A
Column: mmc2.xlsx-Table_S1A-Unnamed_218

Genes (27): BARHL2, BBS5, CADM1, CADM2, CBLN2, FGF1, GPM6A, GRM7, GSG1L, GSX1, HCRT, HCRTR2, KCNC4, KCNJ2, KCNJ6, L1CAM, LHX1, LIN7B, MGLL, NDFIP1, NR2E1, OR51E2, S100B, SLC8A3, SYT5, TFAP2A, TNR
Column: mmc2.xlsx-Table_S1A-Unnamed_219

Genes (25): ACSL6, DNAH7, FGF5, FLRT3, GLRA3, HCRT, IGF1, KCNH1, KCNJ3, KCNMA1, LMX1A, LRTM2, LUM, MAPK8IP2, NCKAP1L, NDRG1, NDRG4, NR2F1, SH3GL2, SIRT2, SLC7A9, STXBP1, TAC1, TG, TNR
Column: mmc2.xlsx-Table_S1A-Unnamed_220

Genes (27): ATP6V0E2, CBX8, CPEB3, CUBN, CXCR4, DPYSL5, FGF9, FLRT1, FOXA1, GNAO1, KCNJ5, KCNQ3, LMX1B, MAPK8IP2, NCKAP1L, NCS1, NR2F1, NRG1, PCDH15, SEMA6D, SLC10A5, SLC18A3, SLC5A7, SLC7A9, SYNE1, TPO, UTS2
Column: mmc2.xlsx-Table_S1A-Unnamed_221

Genes (24): ACKR3, ATXN1, GDF6, GNAZ, HES5, KCNJ6, KCNMA1, KIF5A, LGI3, LHX9, LRRN2, MGLL, NCS1, NRG1, PACRG, RAPGEF4, SHH, SLC4A10, SYT11, TGFB2, TSPAN7, TTC3, WNT7A, ZFPM2
Column: mmc2.xlsx-Table_S1A-Unnamed_222

Genes (25): ARK2C, CPEB4, FGF13, FNDC5, GDPD5, GLRA1, GNG3, HCRTR1, IL1RAPL1, KCNC1, KCNJ9, KIFC3, LRFN5, NDFIP1, NR4A3, NTNG1, ONECUT1, PLXDC1, RGMB, SLC5A7, STMN2, TRH, TRHR, UCN, WNT7B
Column: mmc2.xlsx-Table_S1A-Unnamed_223

Genes (23): CADM1, CADM4, CNTN2, CUBN, FGF1, GLRA2, HCRTR2, HRH1, KCNC2, KCNJ16, L1CAM, MGLL, PAK5, SHOX2, SLC10A5, SLITRK6, SORCS3, SRCIN1, STMN4, TG, TGFB2, TRPC3, WNT9B
Column: mmc2.xlsx-Table_S1A-Unnamed_224

Genes (24): BARHL2, CX3CL1, FGF5, FLRT3, FOXA1, GLRB, GPM6A, GRIN1, GSG1L, HPCA, KCND3, KCNK3, NCKAP1L, NR4A3, ONECUT1, PRDM8, PTPN5, SLC4A10, SLITRK3, SV2C, TGFB2, TLR10, TRPC3, VGF
Column: mmc2.xlsx-Table_S1A-Unnamed_225

Genes (23): BACE1, CADM1, CXCR4, DPYSL5, FGF9, FLRT1, GPR68, GRIN2B, HCRT, HTR1E, IL1RAPL1, KCNIP4, KCNMA1, PCARE, PTPN5, RESP18, SIX3, SLC9A6, SYNE1, TPO, TTC3, VAMP2, WNT5B
Column: mmc2.xlsx-Table_S1A-Unnamed_226

Genes (22): ABLIM3, AGAP2, CADM1, CEMIP, FRRS1L, GLRA3, GRIN2C, GRK4, HEY1, HRH1, HTR2A, IL1RAPL1, KCNQ3, LRRN2, MAPK8IP2, NRG1, PALM2AKAP2, PLCB1, SMARCD3, UCN, WNT5B, WNT7A
Column: mmc2.xlsx-Table_S1A-Unnamed_227

Genes (22): FGF13, FLRT3, HRH1, HTR2A, HTR4, KCNS2, KIF5A, LHX9, LUM, NEGR1, NPTXR, NR4A3, OTP, PCLO, RGMB, RIMS1, SEMA3C, SLC1A3, SYN1, TFAP2A, TRH, WNT7B
Column: mmc2.xlsx-Table_S1A-Unnamed_228

Genes (22): FLRT3, GSX1, HEY1, HSF4, LHX1, NR2E1, NR2F1, OR51E2, PRDM8, RAPGEF4, RUFY3, SLC17A6, SLITRK6, SNAP25, ST8SIA4, SYN2, TRHR, TRIM9, TRPC3, VCAM1, WNT7A, WNT9B
Column: mmc2.xlsx-Table_S1A-Unnamed_229

Genes (21): BARHL2, CADM4, CX3CL1, CXCR4, ELFN1, FLRT1, HSPA6, HTR2A, IGF1, LMO2, LRRC55, NCS1, NR2E1, SH3GL2, SLC5A7, SNCB, STMN2, SYP, TNR, TRIM9, TRPC7
Column: mmc2.xlsx-Table_S1A-Unnamed_230

Genes (19): CNTNAP4, CPEB3, CRB1, CYP26B1, DPYSL5, GLRA3, GRIA1, HTR1E, L1CAM, LNPK, MAPK8IP2, PCDH15, SLC9A6, SNCA, SYT1, TRIM67, TRIM9, TRPC3, WNT7A
Column: mmc2.xlsx-Table_S1A-Unnamed_231

Genes (20): AGAP2, ARK2C, BACE1, CELF4, DKK1, GRIA2, HTR2A, IGF1, KCNQ3, NKAIN3, NR4A3, NRG1, PALM2AKAP2, SHH, SLC6A17, SNCG, SYT4, TMEM63C, TNR, UCN
Column: mmc2.xlsx-Table_S1A-Unnamed_232

Genes (21): ANKS1B, BARHL1, CADM1, GABRA2, GRIA4, HRH1, HTR4, KIF5A, LBX1, LHX1, LHX9, LRRTM1, NCKAP1L, NDRG4, NTNG1, RGMB, SLC39A12, SOX6, SYT5, TGFB2, WNT7A
Column: mmc2.xlsx-Table_S1A-Unnamed_233

Genes (21): BARHL2, GABRA6, GRIK1, HRH1, HTR2A, HTR5A, IL13RA2, KCNA2, LRRTM3, NRG1, PRDM8, PTPN5, SEMA3C, SHOX2, SLC16A14, SLC39A12, SLIT1, ST8SIA4, TAC1, TRPC3, WNT7B
Column: mmc2.xlsx-Table_S1A-Unnamed_234

Genes (20): ABCC11, CHL1, CXCR4, FLRT3, GRIK2, GSX1, IL1RAPL1, KCNA3, LHX5, LMX1A, LRRC24, LRRTM1, MGLL, NDRG4, PRICKLE2, SFXN3, SLITRK3, TNFRSF9, TRPC7, WNT9B
Column: mmc2.xlsx-Table_S1A-Unnamed_235

Genes (21): CADM2, DMRTA2, FLRT1, GABRB1, GDF6, GNG3, GRIK3, ID4, IGF1, KCNA4, L1CAM, LRTM2, OR51E2, PCDH15, REEP1, SCRT2, SH3GL2, SIX3, SLC4A10, ST8SIA2, TH
Column: mmc2.xlsx-Table_S1A-Unnamed_236

Genes (20): ABLIM3, ATP6V0E2, CNTN2, CPEB3, GABRG2, HEY1, HTR1E, IGF1, INSM1, KCNA2, KCNA6, KCNQ3, LUM, MGLL, NR4A3, ONECUT1, RIMS1, SRCIN1, TCIM, TNFRSF9
Column: mmc2.xlsx-Table_S1A-Unnamed_237

Genes (19): BARHL2, DPYSL5, GAD1, GPR21, GRIK4, HTR2A, KCNB1, KIF5A, LHX1, LRRTM1, LRTM2, NEGR1, NKAIN3, NPTXR, OLFM3, SHH, SLC1A3, SLC6A17, SNAP25
Column: mmc2.xlsx-Table_S1A-Unnamed_238

Genes (19): ABLIM2, FOXA1, GAD2, GRIN1, HES5, HTR4, ITGB8, KCNA2, KCNB1, KCNC1, LMX1A, NR2E1, NTNG1, PAK6, PCLO, RUFY3, SLC6A17, ST8SIA4, UCN
Column: mmc2.xlsx-Table_S1A-Unnamed_239

Genes (18): CADM2, FLRT3, GAP43, GRIN2B, HTR5A, KCNA3, KCNC2, LHX9, LRRC55, NDRG4, NEUROG2, NMUR2, PCDHB14, SHOX2, ST8SIA2, TNR, TRPC7, TTC3
Column: mmc2.xlsx-Table_S1A-Unnamed_240

Genes (18): ABCC11, CXCR4, FAIM2, FLRT1, GRM1, KCNA2, KCNA4, KCNC4, L1CAM, LUM, MAPK8IP2, NEGR1, RAPGEF4, SCRT2, SIRT2, SLC30A4, SLITRK3, SPOCK1
Column: mmc2.xlsx-Table_S1A-Unnamed_241

Genes (18): ACKR3, BRINP3, FLRT3, GRM3, KCNA2, KCNA6, KCND3, KCNH1, MYO16, NR4A3, NRG1, OLFM3, PCDHB11, RTN4RL1, SARM1, SIX3, TNC, TRIM67
Column: mmc2.xlsx-Table_S1A-Unnamed_242

Genes (17): ABLIM3, CHL1, CPLX2, DKK1, FLRT1, GRM5, KCNA3, KCNB1, KCNF1, KCNJ2, LHX1, OR51E2, PCDHB10, RGMB, SCG2, WNT7A, ZBTB16
Column: mmc2.xlsx-Table_S1A-Unnamed_243

Genes (17): CPLX1, GABRB1, GRM7, HSPA6, INSM1, KCNA4, KCNC1, KCNH1, KCNQ3, LBX1, LMX1A, PCDH15, PCDHB9, SLC1A3, TNFRSF9, TRPC3, WNT7B
Column: mmc2.xlsx-Table_S1A-Unnamed_244

Paper: PMC5236011 (part 7 of 14)
